Paper: PMC4719203
Source: Rummagene, which extracts columns of genes from supplementary tables. Genes are given as human symbols even where the study used another organism, and not in the table's order.

Column: 12711_2016_182_MOESM4_ESM.xlsx-Supplementary_Table_S3-Unnamed_8
Genes (890): MRPL12, FOLR3, HERC3, FASN, MAP6, CISD1, TRAF3IP3, SIRT7, MRPL52, ASPM, SENP8, CXCL8, OSGEP, INSL3, PRELID3A, MRTO4, PECAM1, CIDEB, MRPL11, UBA6, PYCR1, FOLR1, FSCN2, TMPRSS11F, ECT2L, UCP3, BICDL2, SAMD5, BBS1, MOB1B, COG6, OR4N2, MARCHF10, GLCE, TPBG, NOX5, ITGB3, THTPA, EFCAB3, CD46, UFM1, LATS1, TRMT11, TEPSIN, TRIM34, COX18, SH3BGRL2, SLC39A2, MAP3K3, PIEZO2, HHAT, CENPW, PAQR4, NCOR2, MILR1, FAM168A, HSD11B1, IRF6, CARMIL3, PIP4P1, RBM11, STRADA, HEY2, ME3, GDPD5, METTL4, GC, SLC38A10, HMGN3, FICD, NDUFS6, INSYN1, ACACB, DDX5, REPS1, PDILT, BBS4, OR51D1, CXADR, OR11H4, CLDN6, SCARB2, NPC1, OR4K2, RD3, PDE6G, HTR1E, COL22A1, CHMP6, CRB1, CDC50A, TTK, PERP, ASXL3, GPR85, TRAPPC8, RBM14, RNASE4, ARIH1, ALG5, LPCAT4, FLYWCH2, CKAP2, OR11H6, AFG3L2, FCHO1, SETD7, IFRD1, MBL2, TPD52, SDR39U1, TYMS, FBXL4, CBLN3, NAA15, GRAMD1B, FOLR2, GREB1L, CCDC57, C2CD3, RPGRIP1, CXCL11, HSPA4L, RNF125, PPP1R3E, PSMB5, MRPL48, ZBTB41, SPTLC3, THSD1, PRKG1, SLC14A1, MIB1, RCHY1, GLTP, OR4K1, CALML4, PGAP2, GRSF1, CGA, COL12A1, SYBU, NFATC4, NPAS4, SYT14, PDE7B, TGIF1, MMP25, GCN1, CSN1S1, MYO1H, RNF150, ANP32A, UNC119B, COQ5, KATNA1, PTPN2, CLDN9, CCDC28A, BPTF, ADAMTS3, FAM47E-STBD1, MAPKAPK2, IBTK, PCDH10, TOX4, HINT3, CDK7, DNAJB13, IL18BP, TENT5A, CCNA1, AMBN, NIBAN3, UMOD, ZNF219, C17orf58, CDKL2, CD79B, DSG2, ADPGK, SUPT16H, ACE, IMPA2, CCDC125, PHIP, HEBP2, TEP1, CPNE6, OR4Q3, ZFHX2, SLC35D4, LTO1, KCTD14, ARK2N, THAP6, TPPP2, FGF19, TRPV4, EMC4, CFHR5, PARP2, C14orf93, SKOR2, OR52E2, AAGAB, ALKBH2, CHD8, HNRNPC, ART3, BCKDHB, PGRMC2, MARVELD2, IL10, NEK7, FSTL5, ZDHHC24, ELMOD2, OR51L1, INTU, OR51S1, PROSER1, PRSS22, HDHD2, NAAA, RWDD2A, SPCS2, NUP98, NAP1L5, NEDD8, CLGN, DCAF11, LCA5, UBQLNL, RBM23, KHNYN, UST, SPPL3, RIOK3, MYO18B, NDUFV2, GAB2, UCP1, COX6A1, MRPS31, PRSS21, STOML3, PPP1R27, SYCE1, ELOVL4, TRAF5, SRRM2, FITM1, POLG2, CDH24, KCTD5, USP25, ANKRD13A, SLCO2B1, DIS3L, LTB4R, F13B, SFT2D1, LPIN2, SLC25A31, BMP5, RNASE9, SLC10A2, NR2E3, RALBP1, ZC3H12D, MTCL3, DTL, SLC30A1, AMTN, C6orf58, EREG, OR52K2, STXBP5, NOP10, KGD4, CSNK1D, TMPRSS11A, PPP4R1, GOT1, RRM1, TTC5, KCTD10, PXN, IL15, DOP1A, MYO6, UCP2, UTP3, DSC3, CD276, HERC5, KIAA1671, SERTAD4, RNF121, AFP, DYRK3, RPS3, METTL2A, PIAS2, CNNM1, OXLD1, ANKRD12, SLC30A5, TGM1, CLPB, TWSG1, ARK2C, GCGR, RNMT, ENOSF1, TPST2, SULT1E1, PITPNC1, MAP3K5, CORO2B, PIWIL3, GRK3, ERN1, SULT1B1, TMPRSS11B, KPNA2, KCNH1, LHFPL7, SNAPC5, GINM1, DAD1, PSME1, MN1, FOXN4, ACADS, RNF31, OR52D1, LHX9, C6orf163, HEXD, BICDL1, SCN4A, LCTL, TXNDC2, ROCK1, PRSS27, FILIP1, DCXR, ITGA11, EBAG9, PRKAR1A, ALG8, UGT2B7, FDCSP, P2RY6, RPS15A, SLC7A8, GATC, RMC1, MMAB, ACSM5, SPTBN2, TAB2, HEXA, LAMA3, NAPG, NOL4, TIPIN, CEP95, CMTM5, SALL2, LRRN3, CEP76, BCL2L2-PABPN1, MYO9A, RNASE2, NUP43, PARM1, ACTG1, KCNV1, CCNB1, OR4K15, EFCAB13, ALYREF, CRYBB1, NEK5, THSD4, IQCH, PYURF, UNC13C, USP35, P4HB, FCHSD2, STIP1, EPGN, PCMT1, TFIP11, UNG, ARHGDIA, OR51Q1, RFNG, MTHFD2L, IKBKE, LAMTOR1, RPTOR, APEX1, TCHP, RGS8, BTG3, NEK3, OR5AU1, YTHDC1, CTIF, DSC2, KREMEN2, PKM, MDM4, PSMG2, ZNF277, LIPI, UGT2A3, NDRG2, DAO, HECA, ENTPD7, C14orf119, OLIG3, TMEM119, POP5, SMAD3, ELF2, GRAMD2A, TMEM202, PCDH18, RCOR3, HMGCLL1, MYL4, PEX7, MUC7, TLK2, PCK2, CSMD3, SMAD6, HAUS1, CDRT4, ABHD4, ATG16L2, TM9SF1, SSH1, SLC25A15, DCK, SMAD2, ANAPC15, PF4, ATP7B, MAP2K1, CETN1, PGLS, ABHD3, OR4S1, NOCT, ACIN1, DOCK4, KLHL14, COX15, PELI3, NBEA, TTR, HSPA13, MPPE1, FTSJ3, PKMYT1, NDC80, JCHAIN, HERC6, ABRACL, TCF4, SLC7A11, SART3, BMS1, TMPRSS11E, IGFBP7, ATP5F1A, KCNH6, MYL12B, ZNF750, FOXK2, MAP1S, OASL, MAML3, SLC7A7, PAAF1, SGSM1, ZNF292, PSMD12, SDAD1, ICAM2, ARHGEF40, RPLP0, ME1, ASPHD2, FAM222A, PLEKHB1, CMKLR1, TMPRSS11D, DSG1, TNFAIP3, TBCD, CAMK1G, CLUL1, OR52J3, RAB2B, PRMT5, HGS, PAQR5, PPBP, MLEC, OXA1L, ADCY4, CXCL9, IPMK, RNF138, AREG, PIGY, G0S2, ZNF202, SVOP, CD109, CIDEA, G3BP2, NOL11, LHFPL6, AJUBA, EMC7, ARHGEF17, POLD3, IRAK1BP1, TEX2, SOWAHB, LARP1B, AFM, DLGAP1, GMPR2, PSTPIP2, RNASE1, NOTUM, NACA, METRNL, RNASE13, LPGAT1, EFS, FREM2, PGM3, CD7, POU3F1, METTL17, LIPT2, CDC27, MGST2, SPIRE1, NUDCD1, WSCD2, SRRD, ANKRD29, MAPT, LRTOMT, RIPK3, RUFY3, NUP54, KLHL33, STX2, CCDC87, ALB, DHRS12, IMPG1, NGDN, ZWINT, MC5R, NPTN, SEZ6L, NHLRC3, UNC13A, MDP1, MGARP, EIF2D, MAB21L1, PRSS35, EPHA5, STAP1, SAMSN1, PPP1R3A, HCN4, DSG4, IPO4, RNF169, ALG11, FOXO1, RARS2, ENO1, RELT, IFNGR1, POSTN, MEP1B, SRGAP2, RAC3, BTBD3, KATNAL2, CEBPE, SLC4A4, DCLK1, PDPK1, PGM2L1, OR51V1, RAB35, ZWILCH, CCS, DCAF7, NARS2, PPME1, IMMP2L, THRSP, JPH4, CD34, VPS36, FN3KRP, USO1, ELOB, LARP6, MYOM1, OR4F15, OR51I1, SRSF9, NEO1, OR10G3, THOC6, DSG3, DKK1, ZBTB7C, IRF9, MAP2K5, TBC1D21, NRIP1, LRP10, MYL12A, MEGF11, ASPSCR1, STIM1, ECHDC1, USH2A, ARAP1, SLC16A3, MMP14, C15orf61, CSN2, PCDH15, MYH6, ARRB1, ARL16, KIF23, BARX2, ISCU, RBM4B, RPL4, CCDC137, OR4K14, SMARCD2, SCN3B, CCNB1IP1, BTC, INPPL1, ENAM, REM2, CCDC70, RPLP1, LRRC45, RAB33B, THOC1, LIMD2, MAP7, BAHCC1, OR51E2, OR11H7, OR51T1, LRCH1, NHSL1, PCYT2, SASH1, NFASC, INPP4B, KCNE3, SCLT1, LRRN2, TXLNB, PDE2A, MVK, AP1G2, ADCYAP1, CHRNA10, COLEC12, NOP9, HNF1A, MYCBP2, JAM3, MDGA2, NDUFC2, SERTM1, RNF146, JAK3, TMPRSS15, WDFY2, NYNRIN, EMILIN2, GIT2, OR51E1, SEH1L, MYADML2, ACTN3, OR4K13, PLK4, PPEF2, KLHL35, C12orf43, SERPINH1, SLC27A1, PPIL4, METTL3, P4HA3, OR52H1, KIAA0408, UQCRH, CORO1C, MIMS1, UBE3B, RNF10, LOXHD1, OR51I2, NCOA7, RFXAP, TTC39C, OR51A7, KANSL1, INTS4, CABS1, RASSF6, CXCL10, IL22RA2, LAMB3, FN3K, CABLES1, RBBP8, TUBB6, TNFRSF12A, UACA, SLC25A28, PKHD1L1, TMEM168, RAB6A, GNRHR, CSN3, RASSF5, CRYBA4, GATA6, OR4Q2, UTP25, RIMBP2, PSMC5, RNASE12, GNAL, UTS2R, NKX2-3, SENP6, SEMA5A, TANC2, FAM47E, TBC1D9, SIRT4, PARP6, ST8SIA5, CLN6, IL20RA, SAMTOR, XRRA1, OR4L1, FLYWCH1, TPBGL, EPG5, ODAM, DHRS1, OR52M1, OR10G2, DYNLL1, SLC35D3, TSPAN10, CCDC47, GP2, EMC9, RABGGTA, MRC2, OR4K5, ANAPC11, PIAS1, NOA1, OR51B4, TRIAP1, LRRC49, NEK2, SUMO1, FEM1B, CRYBB3, YES1, TRIM68, MSI1, SLC14A2, TSSK4, SLC22A17, SMAD9, RNASE10, NUMA1, DUS1L, NPLOC4, PSME2, MC2R, ANKRD17, DSC1, SMCHD1, QTGAL, PLXNA2, NEU3, KCTD21, VAPA, RSPO3, TINF2, C1orf74, SNAP91, PLA2G1B, SKOR1, EXOSC8, NRL, RAB31, RAD17, MCRIP1, INTS7, TRIM21, DPP3, TRPC4, CCDC158, CHODL, HPS4, SMURF2, APCDD1, C21orf91, USP14, UBE3D, USP30, CENPH, SPESP1, SETBP1, DENND1B, SIGLEC15, CYBC1, MAFG, MFSD8, REC8, TLE3, ZBTB10, GPS1, CITED2, POLR2B, DDX42, CTSF, B3GNT3, UBQLN3, SLC12A6, CRYBB2, HTR1B, PRSS23, ESCO1, NOAZFP, BAIAP2, SPART, B4GALT6, HCFC1R1, BCLAF1, CHRDL2, NARF, OR4E2, IL25, HOMEZ, OR51G2
